Gene lists read by software from the paper's tables and supplementary files (Rummagene). Names were converted to human gene symbols, whatever the organism studied; row order is not kept.

Genes (48): SCNN1G, PDE1C, CLCNKA, SIRT2, RCAN2, SCUBE2, MFSD6L, ATP6V1A, GABRB2, STAP1, HEPACAM2, RARRES2, BCL2, BSND, DMRT2, LAMB2, ADGRF5, PSEN2, FAM43A, ANK2, ATP6V0B, CLNK, ATP6V0A4, SLC35F3, HMGB3, KLHL23, SCNN1B, ASCL3, CDA, ITPR2, ATP6V1C2, DGKI, SLC43A2, PTGER3, FAM24B, TMEM61, ATP6V1G3, FAM131C, CFTR, CEL, IGF1, SCN9A, PPP1R12B, GOLM1, IMPA2, FOXI1, ATP6V1B1, CLCNKB
Column: 41392_2023_1511_MOESM2_ESM.xlsx-E6b_Regulatory_unit_top_genes-Unnamed_42
Caption: to various clusters using well-established sets of marker genes (Fig. 3c and Supplementary Data **1**)  Supplementary Data 1

Genes (51): PLPP5, CD27, MZB1, FKBP2, MANF, CTSL, UBB, DDOST, ITM2B, HLA-DOB, PDIA6, SUB1, EAF2, CRELD2, TXNDC15, TMED9, DERL3, ITM2C, LGALS3BP, HSPA5, TMEM59, PDIA4, SIL1, FKBP11, LMAN1, TMED10, PRDX4, PDIA3, C1GALT1C1, KRTCAP2, MEI1, CALR, IGLL5, SEC11C, NUCB2, CD63, RPN1, RPN2, RABAC1, HSP90B1, SPCS2, TNFRSF17, ITGB7, PPIB, SSR4, ERP44, HERPUD1, EPCAM, LMAN2, SDF2L1, OSTC
Column: 41392_2023_1511_MOESM2_ESM.xlsx-E6b_Regulatory_unit_top_genes-Unnamed_43
Caption: to various clusters using well-established sets of marker genes (Fig. 3c and Supplementary Data **1**)  Supplementary Data 1

Genes (50): EIF3K, CALML3, CD63, CSRP2, FABP5, PFN1, HSPB1, COMT, POLR2G, ATP5MC3, KRT8, PSMA4, CLEC2B, CSTA, PSMA7, MYL12A, JPT1, RBP1, DBI, ATP5MF, ARPC2, NDUFS7, AKR1C3, FAM162A, ARPC3, PSMD7, PSMB3, TSPO, MYL6, DAPL1, COX5A, S100A11, RAET1G, PYCARD, ATP1B3, AKR1A1, TXN, PSMB1, TPI1, PSME2, PRDX1, ANXA2, CD9, COX4I1, BLVRB, GSTP1, ITM2B, BLVRA, COX5B, AP2S1
Column: 41392_2023_1511_MOESM2_ESM.xlsx-E6b_Regulatory_unit_top_genes-Unnamed_44
Caption: to various clusters using well-established sets of marker genes (Fig. 3c and Supplementary Data **1**)  Supplementary Data 1

Genes (46): FAM107A, POR, EPAS1, NFIA, CA12, PERP, ADAM28, ATP7B, DDIT4, PCP4L1, TSKU, PRSS23, ZNF703, POLD4, CCDC57, MPV17L, ASRGL1, EEF1A1, MDK, HLF, CHCHD10, RCBTB1, F3, SORD, KLF5, SORL1, BTG1, OGFRL1, TSHZ2, MRTFB, F2R, TPT1, PTN, PAX7, LY6E, EGFR, ZFP36L1, FOXN3, LSAMP, HPGD, PTMS, CAPN13, ARL4D, TFCP2L1, IL33, LMO4
Column: 41392_2023_1511_MOESM2_ESM.xlsx-E6b_Regulatory_unit_top_genes-Unnamed_45
Caption: to various clusters using well-established sets of marker genes (Fig. 3c and Supplementary Data **1**)  Supplementary Data 1

Genes (47): LAPTM4A, NOB1, FMO2, NFKBIA, SELENOP, MPZL2, ZFYVE21, CIRBP, RSL1D1, CYP26A1, PABPC1, FLRT3, SLC1A5, BTG2, LDHB, NPM1, MT1X, SNX31, SEMA5A, KRT15, DLK2, TP63, HSPA2, EIF4A2, FAF1, H3-3B, PLP2, SNCA, LAYN, SLITRK6, GAS6, PTPRZ1, SDHD, BCAM, GLUL, SERPINF1, SSBP2, ADH7, BTF3, TSC22D1, RHOC, CH25H, BEND5, CCND1, KRT5, TSLP, SPRY1
Column: 41392_2023_1511_MOESM2_ESM.xlsx-E6b_Regulatory_unit_top_genes-Unnamed_46
Caption: to various clusters using well-established sets of marker genes (Fig. 3c and Supplementary Data **1**)  Supplementary Data 1

Genes (51): NDUFB4, EEF1B2, UQCRB, NDUFB10, SLC25A6, NDUFB11, NDUFS5, HINT1, ATP5F1D, OST4, POLR2L, APRT, EIF1, TPT1, FAM3B, EDF1, ALKBH7, NDUFA11, NOP53, ATP5MC2, COX7C, NACA, TOMM20, ATP5MG, PPDPF, SEC61G, UXT, PFDN5, ALDOA, EEF1A1, PABPC1, NDUFS6, GAPDH, TOMM7, COXFA4, RPSA2, NDUFB7, SERF2, COX6B1, EIF3K, FKBP2, UQCRQ, COX4I1, PHPT1, COX5B, SERP1, NDUFB9, FXYD3, COPE, TMEM258, EEF1D
Column: 41392_2023_1511_MOESM2_ESM.xlsx-E6b_Regulatory_unit_top_genes-Unnamed_47
Caption: to various clusters using well-established sets of marker genes (Fig. 3c and Supplementary Data **1**)  Supplementary Data 1

Genes (49): CCNI, EIF4A2, TUBB, TSC22D1, SRSF3, ARL4A, NACA, MORF4L1, SDHD, PABPC1, RANBP1, ANP32B, DEK, HELLS, ZFP36L2, EIF4A1, C11orf58, BTF3, EID1, VAMP2, HMGB1, TPI1, HMGB3, ITM2B, RBMX, HNRNPA1, GAPDH, MGST1, PTMA, HNRNPA0, IFITM3, NPM1, DNAJC8, H3-3B, SUMO2, H2AZ1, DUT, UBXN1, MYL12A, NFE2L2, CIRBP, HNRNPDL, NUCLEOLIN, ACTG1, NUCKS1, SERBP1, PPIA, MYL12B, STMN1
Column: 41392_2023_1511_MOESM2_ESM.xlsx-E6b_Regulatory_unit_top_genes-Unnamed_48
Caption: to various clusters using well-established sets of marker genes (Fig. 3c and Supplementary Data **1**)  Supplementary Data 1

Genes (46): EIF4EBP1, TMED10, SSR4, STATH, CA2, PHLDA1, RAB20, ZG16B, PKDCC, SLC39A8, PIP, CD59, NUCB2, SLC2A9, SEC11C, CLDN10, C6orf58, MCFD2, RGCC, GNAS, SLC31A2, TCN1, PTPRE, AZGP1, SLC14A1, ODAM, DLX5, TMEM258, TESC, GJC3, PRB3, UBB, DYNC1I1, NDRG2, LRRC26, CD200, SARAF, MATK, SLC25A37, IGSF6, TMEM59, MAP1LC3B2, PEBP1, MELTF, FGF12, SDF2L1
Column: 41392_2023_1511_MOESM2_ESM.xlsx-E6b_Regulatory_unit_top_genes-Unnamed_49
Caption: to various clusters using well-established sets of marker genes (Fig. 3c and Supplementary Data **1**)  Supplementary Data 1

Genes (51): MYL12A, SDCBP, CFL1, PSMA7, FCER1G, FABP4, NPL, FTH1, RHOA, NDUFB1, ABRACL, ELOB, CSTB, OST4, GCHFR, SUSD1, S100A10, TUBA1B, ATOX1, ATP6V0B, DPH3, NOP10, SMCO4, ATP5MK, COX17, ARPC1B, BLOC1S2, SERF2, NDUFB2, PFN1, MYL6, ATP5F1E, S100A11, FTL, ZNF706, CD52, POMP, LAMTOR2, AP2S1, ATP6V1F, FDX1, CIAO2A, SNX3, MAP1LC3B, PRR13, NPC2, YBX1, TMSB4X, SH3BGRL3, ATP6V0E1, GSTO1
Column: 41392_2023_1511_MOESM2_ESM.xlsx-E6b_Regulatory_unit_top_genes-Unnamed_50
Caption: to various clusters using well-established sets of marker genes (Fig. 3c and Supplementary Data **1**)  Supplementary Data 1

Genes (47): FUT2, FEM1C, MUC5AC, ANPEP, VSIR, PSCA, MACC1, BPIFA2, ABLIM1, VAMP8, MESP1, LY6E, SYTL2, ASS1, WNT7B, TRAF4, DUOX2, MUC1, TFPI2, CP, MAL2, TMC5, C6orf132, CD55, CCK, KRT7, LYNX1, SORBS2, RAB11FIP1, GOLM1, LYPD2, STEAP4, SORD, ATP10B, RDH10, VSIG2, TMEM160, CEACAM5, LYPD6B, RNF115, MUC4, S100P, GAN, LIPH, SMAGP, MUC16, RAB37
Column: 41392_2023_1511_MOESM2_ESM.xlsx-E6b_Regulatory_unit_top_genes-Unnamed_51
Caption: to various clusters using well-established sets of marker genes (Fig. 3c and Supplementary Data **1**)  Supplementary Data 1

Genes (50): PTTG1, COX6A1, STMN1, ETFB, ANXA2, ATP5PD, COX5B, SON, ATP5MC3, SNRPD2, PSMA3, HMGB1, ITM2B, ATP1B3, GAPDH, SLC25A5, NUCLEOLIN, PSMB1, NACA, TPI1, NDUFB11, MYL12B, PKM, H2AZ1, PRDX1, PDLIM1, ALDOA, NDUFB9, CYC1, KRT8, COX5A, PSMB3, NUCKS1, HSPB1, DEK, PSMA4, TUBB, HMGB2, RBP1, U2AF1, ATP5F1C, NDUFA12, RBM8A, PTMA, NDUFA6, PSMB6, POLR2G, MAGOH, PSME1, COX4I1
Column: 41392_2023_1511_MOESM2_ESM.xlsx-E6b_Regulatory_unit_top_genes-Unnamed_52
Caption: to various clusters using well-established sets of marker genes (Fig. 3c and Supplementary Data **1**)  Supplementary Data 1

Genes (49): LY6G6C, FPR1, LIMD2, COXFA4L3, LYPD3, SPRR1A, GDPD3, CLEC4A, CYSRT1, CSF3R, FGL2, PI3, CD93, VCAN, SPRR3, LGALS2, MNDA, CFP, FCN1, LILRA5, DSC2, S100A12, MPEG1, SNAI3, PRKCB, TLR2, S100A9, DUSP6, PIK3CD, CCR2, AP1S2, PRDM1, CDA, CLIC3, S100Z, SELL, PDZK1IP1, KRT4, LILRA2, RCSD1, CALML5, CD300E, CSTA, TMPRSS11D, P2RY13, DEFB1, S100A8, CRNN, SPINK5
Column: 41392_2023_1511_MOESM2_ESM.xlsx-E6b_Regulatory_unit_top_genes-Unnamed_53
Caption: to various clusters using well-established sets of marker genes (Fig. 3c and Supplementary Data **1**)  Supplementary Data 1

Genes (50): CFAP65, DNAH5, CFAP90, PROS1, SPATA18, CFAP70, CES1, SMIM22, CLXN, SNTN, CDHR3, ATP5IF1, FOXJ1, CFAP251, SPAG17, CCDC78, MORN2, CIMAP1B, DNAAF1, PRR29, CAPS, CFAP157, CFAP276, BASP1, CIMAP3, DYNLRB2, LRRIQ1, AGR3, TEKT2, DNAH7, TMEM231, CCDC170, DNAJA4, CFAP144, MORN5, IGFBP2, SPAG6, CCDC17, C12orf75, MS4A8, HMGN3, DNAH9, SLC7A2, FAM81B, CFAP73, SPMIP6, RRAD, HSP90AA1, CIMIP1, PRDX5
Column: 41392_2023_1511_MOESM2_ESM.xlsx-E6b_Regulatory_unit_top_genes-Unnamed_54
Caption: to various clusters using well-established sets of marker genes (Fig. 3c and Supplementary Data **1**)  Supplementary Data 1

Genes (49): TGFBI, TBXAS1, CHAD, ITGB2, FLNA, CYBA, HLA-DMA, ADAP2, FERMT3, RAB32, CST3, FPR1, HLA-DRB1, CYBB, PBXIP1, MNDA, SPN, B3GALT2, CD44, AIF1, MYO1G, HCK, CSF1R, SPI1, COTL1, FCGRT, IRAG2, IL10, CTSZ, HLA-DRA, GRINA, PTPRC, LST1, HLA-DPB1, RGS13, SOD2, ARPC1B, HLA-DPA1, ACTB, PLCG2, SH2D6, ADH6, BMX, HLA-DQA1, LRRC25, TYMP, CD74, ANXA4, GNAI2
Column: 41392_2023_1511_MOESM2_ESM.xlsx-E6b_Regulatory_unit_top_genes-Unnamed_55
Caption: to various clusters using well-established sets of marker genes (Fig. 3c and Supplementary Data **1**)  Supplementary Data 1

Genes (50): HMGB1, RANBP1, MZT2A, EZH2, TK1, SNRPF, SIVA1, H2AZ2, H2AZ1, SNRPB, RAN, TYMS, TUBB, LSM3, CKS1B, POMP, CKS2, B2M, COX7A2, RNASEH2A, COX7B, HMGN2, SNRPG, PSME2, TMPO, ANAPC11, SNRPD1, CHCHD2, UQCC2, PCNA, DEK, STMN1, TMEM106C, TPI1, ENO1, MIF, TUBA1B, MACROH2A1, RRM2, PTTG1, COX8A, NUDT1, ZWINT, LRR1, CENPW, LSM5, PTMA, HMGB2, HLA-A, DUT
Column: 41392_2023_1511_MOESM2_ESM.xlsx-E6b_Regulatory_unit_top_genes-Unnamed_56
Caption: to various clusters using well-established sets of marker genes (Fig. 3c and Supplementary Data **1**)  Supplementary Data 1

Genes (50): PRDX5, CYSTM1, MICOS13, CFDP1, COX6A1, DYNLT1, EZR, ALOX15, TSPAN1, SRI, CD164, UCP2, UBL5, VAMP8, PLAAT3, TMC5, PLAC8, HSBP1, ATP5ME, SARAF, ANXA2, SMIM22, ARL3, LGALS3, NQO1, GSTP1, SERF2, GPX4, TUBA1A, SOD1, SLC44A4, PRDX1, TAX1BP1, TMBIM6, S100A11, HSPA8, UQCR10, PDLIM4, FXYD3, H2AJ, DYNLL1, TSTD1, MPC2, CIB1, CALM1, IGFBP2, SCGB2A1, CLIC1, CHMP2A, DPY30
Column: 41392_2023_1511_MOESM2_ESM.xlsx-E6b_Regulatory_unit_top_genes-Unnamed_57
Caption: to various clusters using well-established sets of marker genes (Fig. 3c and Supplementary Data **1**)  Supplementary Data 1

Genes (46): S1PR4, RCSD1, PYHIN1, DPP4, AP1S2, SLC35D4, TGM2, SDS, NHERF2, GATA2, POU2F2, PRKCB, LIMD2, SHH, LILRA4, C3, CELF2, WNT5A, PTPRE, VCAN, CORO1A, CHP2, ART3, CREM, SLC18A2, TPSAB1, ABLIM3, RBPJ, NKG7, LGALS2, SCNN1G, GZMH, KLK11, CD48, FCN1, ARHGAP45, CFP, PPP1R1A, FYB2, LSP1, FAM43A, MT1E, S100A12, CPA3, CCND2, PPP1R16B
Column: 41392_2023_1511_MOESM2_ESM.xlsx-E6b_Regulatory_unit_top_genes-Unnamed_58
Caption: to various clusters using well-established sets of marker genes (Fig. 3c and Supplementary Data **1**)  Supplementary Data 1

Genes (49): DEFB1, LYPD3, GPX2, SLC2A1, LAMA5, SPRR1A, FAT2, TACSTD2, LAD1, LEMD1, ALDH3A1, PRSS22, IFITM10, DLG5, DENND2C, RIPK4, KRT6A, TLE5, TMPRSS11D, TRIM29, SERPINB13, AQP3, PLXNA2, IGSF3, SDC1, EPHA2, SDC4, PROM2, FGFR3, CLDN1, DSP, UNC5B, CLSTN1, BAG3, C19orf33, S100A16, NECTIN1, ITGA2, JUP, HRAS, AHNAK, DAPL1, LRATD1, LY6D, TMEM40, PLEKHH3, FAT1, ID1, PERP
Column: 41392_2023_1511_MOESM2_ESM.xlsx-E6b_Regulatory_unit_top_genes-Unnamed_59
Caption: to various clusters using well-established sets of marker genes (Fig. 3c and Supplementary Data **1**)  Supplementary Data 1

Genes (49): C1orf198, SLC6A4, MSH5, SLC27A6, NCKAP5, SLC1A1, ITLN2, SLC12A8, PON3, EMP2, CAV1, PDGFA, SLC39A8, CLDN18, CLDN4, BCAT1, CLIC2, GABRA4, RNF223, CLIC5, FAT1, DLC1, UPK3B, SUSD2, SFTA2, PEBP4, SPOCK2, CAV2, GGTLC1, PCYOX1, ANOS1, S100A14, KISS1, AGER, LIMCH1, ARHGEF26, NDNF, PLEKHN1, RTKN2, TNFRSF1B, ANXA3, NKX2-1, TNNC1, VEPH1, AQP4, ITGA3, TNFRSF10D, EPB41L5, COL4A3
Column: 41392_2023_1511_MOESM2_ESM.xlsx-E6b_Regulatory_unit_top_genes-Unnamed_60
Caption: to various clusters using well-established sets of marker genes (Fig. 3c and Supplementary Data **1**)  Supplementary Data 1

Genes (50): CALM1, UQCR10, SARAF, ROMO1, SMIM22, RSPH1, ATP5IF1, COA3, TSTD1, MB, PIERCE1, H1-2, H2AJ, SERF2, YWHAE, DSTN, MORN2, ATP5ME, PRDX5, PLAC8, HSBP1, MORF4L2, KIF9, NDUFAF3, POLR2I, RSPH9, CD59, NDUFB1, IFT22, ARLN, ERCC1, ROPN1L, DYNLRB2, UCP2, DYNLT1, COX17, DYNLT2B, DPY30, CFAP90, TBCA, CIMIP1, GSTP1, GPX4, SRI, TPPP3, HMGN3, CALM2, CIB1, DYNLL1, UBL5
Column: 41392_2023_1511_MOESM2_ESM.xlsx-E6b_Regulatory_unit_top_genes-Unnamed_61
Caption: to various clusters using well-established sets of marker genes (Fig. 3c and Supplementary Data **1**)  Supplementary Data 1

Genes (51): CALD1, IRAG1, SACK1D, RERGL, SMTN, MYH11, MRGPRF, MYL9, HSPB7, CFL2, CSRP1, EDNRB, TRO, S1PR3, TAGLN, ACTG2, SPEG, KCNMB1, SPARCL1, CASQ2, FHL1, ACTB, SMOC2, BAG2, RAMP1, PLN, CAVIN3, PPP1R14A, SGCA, COL4A6, DSTN, TGFB1I1, DES, CNN1, BCHE, SYNM, CCDC3, ACTA2, SBSPON, WFDC1, MYLK, PDLIM7, NEXN, TPM2, FLNA, SOD3, CRYAB, TPM1, PDLIM3, CRIP2, ILK
Column: 41392_2023_1511_MOESM2_ESM.xlsx-E6b_Regulatory_unit_top_genes-Unnamed_62
Caption: to various clusters using well-established sets of marker genes (Fig. 3c and Supplementary Data **1**)  Supplementary Data 1

Genes (49): ATP5F1B, PTMA, ALDOA, IL33, ZFYVE21, METTL5, C3, NACA, IFITM3, PRDX6, TUFM, ANXA2, LXN, MIA, HNRNPA1, SYT8, PDLIM1, CIRBP, FHL2, GAPDH, KRT8, SSPN, RARRES1, BTF3, CBR1, PERP, DDRGK1, PEBP1, RHOC, PRXL2A, ITM2B, ATP5F1A, UBC, MYL12B, NFE2L2, GSTT1, EVA1C, SCPEP1, SCARA3, RBP1, TEX264, TSEN34, ATP1A1, ATXN10, ADH7, ATP6V1B1, NUCKS1, PKM, CLU
Column: 41392_2023_1511_MOESM2_ESM.xlsx-E6b_Regulatory_unit_top_genes-Unnamed_63
Caption: to various clusters using well-established sets of marker genes (Fig. 3c and Supplementary Data **1**)  Supplementary Data 1

Genes (51): ARL2, ACTA2, CLDN18, ICAM2, TGFB1I1, PLS3, IGFBP7, RERGL, GNG11, AGER, NTRK2, EMCN, ID3, EHD2, RAMP2, CAVIN2, LHFPL6, COL18A1, COXFA4L2, SNCG, SOX17, ARHGAP29, GIMAP5, PTP4A3, TM4SF1, MEF2C, MCAM, CLDN5, IFITM3, ESAM, SPARCL1, CAV1, GIMAP4, ITM2A, CD34, COX7A1, A2M, CRIP2, CAVIN3, IFITM2, CALD1, TIMP3, AQP4, CLEC14A, GIMAP7, RTKN2, CD320, IFITM1, CAVIN1, TINAGL1, ADGRL4
Column: 41392_2023_1511_MOESM2_ESM.xlsx-E6b_Regulatory_unit_top_genes-Unnamed_64
Caption: to various clusters using well-established sets of marker genes (Fig. 3c and Supplementary Data **1**)  Supplementary Data 1

Genes (51): PSMA4, TSC22D1, OAT, AQP3, ENO1, CD9, NDFIP2, MPZL2, UPK1B, CBR1, MGST1, UBC, CALML3, ZBTB44, ADH7, NFE2L2, ATP5F1B, GLRX3, EGFL6, SLC25A5, TACSTD2, JAG1, ITGA2, SERPINB13, PTMA, NDUFS2, FAS, SFN, ANXA2, ACO2, SYTL1, HSPA9, PERP, IRF6, PKM, MAOA, GPR87, UQCRC1, PIR, ATP5PB, LAYN, SRD5A1, KCTD1, TXN, MDH1, GSTP1, H3-3B, BAG3, HDAC2, GLUL, HNRNPK
Column: 41392_2023_1511_MOESM2_ESM.xlsx-E6b_Regulatory_unit_top_genes-Unnamed_65
Caption: to various clusters using well-established sets of marker genes (Fig. 3c and Supplementary Data **1**)  Supplementary Data 1

Genes (48): SERF2, EIF4B, LYRM4, NACA, TMA7, EIF3F, NOP53, FTL, BEX3, NBEAL1, TMSB4X, SVBP, RACK1, EEF2, SERP1, EIF3H, TPT1, RPSA2, HIGD2A, EIF4A2, PFDN5, CCNI, H3-3B, OST4, PABPC1, SLC25A6, ZBED11, EEF1A1, CYB5A, ATP5MC2, EEF1D, POLE4, YBX1, UQCRH, HNRNPA1, NAP1L1, COMMD6, RSL1D1, TOMM7, UQCRB, EEF1B2, BTF3, COX7A2L, CFAP68, EIF3E, NPM1, TMEM230, EIF3L
Column: 41392_2023_1511_MOESM2_ESM.xlsx-E6b_Regulatory_unit_top_genes-Unnamed_66
Caption: to various clusters using well-established sets of marker genes (Fig. 3c and Supplementary Data **1**)  Supplementary Data 1

Genes (51): OSTC, ITM2B, LAPTM4A, CD9, ARL1, SEC23B, LGALS3BP, ERP44, ALG2, LTF, PPIB, CD63, SEC61G, PDIA4, TMED2, FAM181A, SELENOS, LRPAP1, CRELD2, HERPUD1, PGM3, CALR, SERPINB1, MANF, FICD, SERPINB4, LMAN2, PDIA3, TMED9, HSPA5, BCAP31, TFPI2, SPCS2, HSP90B1, ATP6AP2, TMEM59, SDR16C5, DNAJC3, HM13, RPN2, CD47, DDOST, UBC, DNAJB9, PDIA6, DERL2, SDF2L1, HLA-A, MYDGF, DNAJB11, ARF4
Column: 41392_2023_1511_MOESM2_ESM.xlsx-E6b_Regulatory_unit_top_genes-Unnamed_67
Caption: to various clusters using well-established sets of marker genes (Fig. 3c and Supplementary Data **1**)  Supplementary Data 1

Genes (51): TMEM176B, CD74, GRN, HLA-DRB1, HLA-DMA, LRPAP1, CTSZ, MARCO, LY86, AIF1, HLA-DQB1, JAML, FCGRT, MYO1F, MTHFD2, LCP1, CSF1R, FYB1, LAPTM5, HLA-DRA, CPVL, HLA-DRB5, MS4A6A, RNASET2, CAPG, TYMP, CYBA, GPSM3, IGSF6, FERMT3, DPP7, CYTH4, HLA-DQA1, APOE, CST7, LST1, CD14, CTSH, HLA-DPB1, HLA-DQA2, TGFBI, ARHGAP4, HLA-DPA1, C1QA, TBXAS1, LGALS2, ITGB2, CTSD, HCST, CFD, PSAP
Column: 41392_2023_1511_MOESM2_ESM.xlsx-E6b_Regulatory_unit_top_genes-Unnamed_68
Caption: to various clusters using well-established sets of marker genes (Fig. 3c and Supplementary Data **1**)  Supplementary Data 1

Genes (49): HEPACAM2, SYT1, SEC11C, TCERG1L, TAGLN3, CYB5R1, ESPN, CHGB, KCNJ6, FOXA2, CDKN2C, ELAVL4, SCGN, DNAJC12, PCSK1N, LY6H, CNTNAP2, CPE, RAB3B, UCHL1, NEB, SNAP25, NR0B1, NRXN1, BEX3, OTULINL, SCG3, PHGR1, QPCT, SCG2, BEX1, RHBDL1, ESPL1, HOXB5, ASCL1, IGSF8, IGFBP5, SCG5, SUCNR1, CELF4, SCN3A, KCND3, HOXB2, MAOB, SLC29A4, INSM1, TMEM176A, PROX1, GRP
Column: 41392_2023_1511_MOESM2_ESM.xlsx-E6b_Regulatory_unit_top_genes-Unnamed_69
Caption: to various clusters using well-established sets of marker genes (Fig. 3c and Supplementary Data **1**)  Supplementary Data 1

Genes (37): INSR, PRSS36, ZNG1F, ZNF574, CTNNB1, CBX6, TCF24, C1orf56, CTTN, LPIN3, WDR12, PER2, APOL2, TOR1AIP2, GIGYF1, RIN2, TRRAP, MDM4, LETM1, CARMIL1, CHP1, B4GALT1, ARSG, PEX11G, C19orf73, HNRNPH1, TRA2A, B3GNT7, NUDT19, NFATC3, MBOAT1, SAMD12, TSPYL1, MYO15A, ZC3H4, PTPRS, PAN3
Column: 41392_2023_1511_MOESM2_ESM.xlsx-E6b_Regulatory_unit_top_genes-Unnamed_70
Caption: to various clusters using well-established sets of marker genes (Fig. 3c and Supplementary Data **1**)  Supplementary Data 1

Genes (51): SF3B6, PSMB6, PRDX1, CLIC1, ANXA1, LGALS3, NDUFA6, TXN, PSMA4, PSMA3, PARK7, ANXA2, COPE, MICOS10, NAA20, GSTP1, HSPE1, ATP5PF, ATP5MF, NDUFA12, COX5B, FXYD3, DAD1, NDUFV2, NDUFB3, NDUFB2, PSMB5, SKP1, MYL6, SAP18, NDUFB9, PSMB3, CD63, SRP14, NDUFA8, NDUFB4, PSME2, PSMB1, COXFA4, SSBP1, ERH, NDUFA13, NDUFC2, MYL12B, PSMB7, UBE2L3, NDUFA1, ARPC3, COX6A1, CHMP2A, UBB
Column: 41392_2023_1511_MOESM2_ESM.xlsx-E6b_Regulatory_unit_top_genes-Unnamed_71
Caption: to various clusters using well-established sets of marker genes (Fig. 3c and Supplementary Data **1**)  Supplementary Data 1

Genes (51): CKS2, CENPA, DUT, HMGN2, HJURP, CCNB1, H2AX, GTSE1, TOP2A, NUF2, MND1, STMN1, TUBB, RRM1, TUBA1C, PCNA, PBK, AURKB, KIF20B, H2AZ1, CKAP2, HMGB1, CENPF, H4C3, TPX2, PCLAF, CDKN3, BIRC5, ZWINT, CDK1, BUB3, PRC1, ANP32E, UBE2C, CCNA2, MKI67, HMMR, PLK1, NDC80, CDCA3, NUSAP1, CKS1B, DEK, HMGB2, RRM2, PTTG1, SPC25, SGO1, ASPM, TK1, MXD3
Column: 41392_2023_1511_MOESM2_ESM.xlsx-E6b_Regulatory_unit_top_genes-Unnamed_72
Caption: to various clusters using well-established sets of marker genes (Fig. 3c and Supplementary Data **1**)  Supplementary Data 1

Genes (50): PCM1, CEP41, EZH2, CEP350, CCNO, CCDC34, POC1A, HYLS1, MYB, FOXN4, POGLUT3, AP2B1, MIF, TAF9, TPP2, RIBC2, PSIP1, YWHAH, PLK4, CEP78, CCDC14, SOX4, MAZ, NEK2, PTGES3, MBD4, TUBG1, STIL, CENPU, CALM3, PSENEN, PHF7, REPIN1, TM7SF3, IDH2, BTG3, CDK2AP2, CEP120, NDUFAF3, CCDC171, CEP295, HES6, NAP1L1, USP13, DGCR6, CBY1, DEUP1, E2F7, TMEM106C, CDC20B
Column: 41392_2023_1511_MOESM2_ESM.xlsx-E6b_Regulatory_unit_top_genes-Unnamed_73
Caption: to various clusters using well-established sets of marker genes (Fig. 3c and Supplementary Data **1**)  Supplementary Data 1

Genes (44): AIF1L, IL1RN, MAL, PITX1, RALA, SMIM5, SPRR3, KRT78, HSPB8, A2ML1, ADM, SPNS2, SH2D1B, CCNG2, TM4SF1, DUSP14, CAMK2N1, H4C8, TSPAN6, DUSP4, NDFIP2, CLDN23, CHMP1B, TMPRSS11E, H2AC6, CST6, SCEL, PAX9, GCNT3, NKX2-1, TCP11L2, OSBP2, PLCXD1, EMP1, TINCR, P3H2, HMGB3, CTSV, PLIN3, CDKN2B, CDKN2A, TMPRSS2, TMPRSS11B, CITED2
Column: 41392_2023_1511_MOESM2_ESM.xlsx-E6b_Regulatory_unit_top_genes-Unnamed_74
Caption: to various clusters using well-established sets of marker genes (Fig. 3c and Supplementary Data **1**)  Supplementary Data 1

Genes (46): FST, SDC1, HRAS, TEN1, S100A14, PLCD3, REEP4, GJB3, DSG3, MDFI, TAX1BP3, KRT6A, S100A16, PKP1, LYPD3, LMTK3, TXN, FERMT1, CLTB, TGM1, NDRG1, LAD1, EEF1A1, CLMB, MFSD2B, TNFRSF12A, PHLDA2, PABPC1, SERPINB5, RHOD, PKP3, PPP1R14B, HMGA1, AQP3, S100A2, LY6D, SLC25A6, CLDN1, TRIM7, FGFBP1, SFN, ACTG1, GLTP, TACSTD2, CPA4, TRIM29
Column: 41392_2023_1511_MOESM2_ESM.xlsx-E6b_Regulatory_unit_top_genes-Unnamed_75
Caption: to various clusters using well-established sets of marker genes (Fig. 3c and Supplementary Data **1**)  Supplementary Data 1

Genes (49): HSPB8, NKG7, PRSS27, SCEL, GDPD3, CD2, TMPRSS11D, ZNF683, EMP1, VSIG10L, CD7, CD8A, KLRC1, S100A9, NCCRP1, SPRR3, MUC21, CRNN, CD3G, FAM25A, CALML5, PRSS3, KRT78, IL32, TMEM40, S100A8, ASPG, CNFN, CCL5, CD3E, HOPX, COXFA4L2, SMIM5, CLIC3, CD3D, CST6, S100A10, TINCR, CD8B, PTPRCAP, LCK, TPRG1, MAL, CTSW, CYSRT1, SPINK5, GZMA, KRT4, KLRD1
Column: 41392_2023_1511_MOESM2_ESM.xlsx-E6b_Regulatory_unit_top_genes-Unnamed_76
Caption: to various clusters using well-established sets of marker genes (Fig. 3c and Supplementary Data **1**)  Supplementary Data 1

Genes (44): PRKAB2, CCL3L3, JUNB, FOS, MAFB, TMEM185B, TXN, EGR2, RND3, FOSB, TRPC6, TMEM176A, ADGRE1, INSR, KLF6, RHOB, HBEGF, HCAR2, MX1, EGR1, DUSP1, BATF3, ARL11, ATF3, IER3, SLC2A3, FN3K, IFI30, JUN, CCL3L1, SOCS3, TNF, PPP1R16B, MGST1, BTG2, DUSP6, IER2, CXCL3, CCL3, MT2A, AKAP5, TUBB4A, IFNGR2, ZFP36
Column: 41392_2023_1511_MOESM2_ESM.xlsx-E6b_Regulatory_unit_top_genes-Unnamed_77
Caption: to various clusters using well-established sets of marker genes (Fig. 3c and Supplementary Data **1**)  Supplementary Data 1

Genes (47): SLC35D4, BEND5, SULT2B1, CCND1, TNNT3, MET, EEF2, MT1X, ZNF90, MGST1, C19orf33, BBOX1, HOOK2, RPSA2, CYP2J2, SEMA5A, WNT2B, ITGA2, TLR5, HEY1, RACK1, GMNN, FOXN3, EHF, IL1R1, EPHX1, TACSTD2, C3, SUSD4, EGFR, CASK, RHOC, RASSF9, PRODH, TSC22D1, NOTCH3, RHOV, SCD5, OAF, RPS17, HES4, FMO2, NOTCH1, PTPRZ1, NT5DC2, NBEAL1, CERT1
Column: 41392_2023_1511_MOESM2_ESM.xlsx-E6b_Regulatory_unit_top_genes-Unnamed_78
Caption: to various clusters using well-established sets of marker genes (Fig. 3c and Supplementary Data **1**)  Supplementary Data 1

Genes (49): CAPSL, CDHR3, CFAP52, DMKN, CCDC17, ERICH3, CFAP144, CFAP53, FAM216B, CAPS, ATP5IF1, SMIM22, TUBB4B, MS4A8, HMGN3, CFAP276, CFAP90, CFAP43, TMEM231, DNALI1, CIMAP3, CIBAR2, SPA17, CETN2, DYNLRB2, DNAAF1, CCDC146, CFAP157, CES1, CRIP1, SPMIP6, AKAP14, RSPH1, PRDX5, DNAH11, CCDC170, MORN5, CIMIP1, FANK1, EFHC1, SPAG6, DNAH12, FAM229B, FOXJ1, TMEM190, SNTN, LRRC46, TUBA1A, CCDC78
Column: 41392_2023_1511_MOESM2_ESM.xlsx-E6b_Regulatory_unit_top_genes-Unnamed_79
Caption: to various clusters using well-established sets of marker genes (Fig. 3c and Supplementary Data **1**)  Supplementary Data 1

Genes (46): CIMAP3, SPAG6, KIF3B, CCDC190, TMEM231, KLHL6, PROM1, LRRC10B, SAXO2, LRP11, CDHR3, BEST4, FRMPD2, PALLD, ANKUB1, RSPH3, RSPH4A, ELK3, MAPK8IP1, CTXN1, BTBD3, DNAJA4, EFHC1, DIAPH2, POMT2, CFAP157, CFAP144, NEK10, RABL2B, B3GNT5, DRC9, IGFBP2, HHLA2, MORN2, RRAD, ZNF664, TMT1A, HSD17B13, FOXJ1, OMG, BASP1, DNAAF1, SFXN3, RFX3, CCDC17, LRRC23
Column: 41392_2023_1511_MOESM2_ESM.xlsx-E6b_Regulatory_unit_top_genes-Unnamed_80
Caption: to various clusters using well-established sets of marker genes (Fig. 3c and Supplementary Data **1**)  Supplementary Data 1

Genes (51): C1S, SOD3, CALD1, C1R, GDF10, TPM1, PCOLCE, MYL9, CTSK, DCN, GLT8D2, FBLN2, POSTN, GAS6, PODN, MMP2, TGFB1I1, COL6A2, TCF21, BGN, FHL1, MGP, AEBP1, COL6A3, COL6A1, SPARC, COL1A1, MOXD1, CFH, FGF7, MFAP4, PDLIM3, FBLN1, TAGLN, FBLN5, COL3A1, TIMP3, ACTA2, PTGDS, LUM, PPP1R14A, PLAC9, COL1A2, MXRA8, TPM2, COL8A1, DKK3, ADH1B, A2M, COL5A2, PDGFRB
Column: 41392_2023_1511_MOESM2_ESM.xlsx-E6b_Regulatory_unit_top_genes-Unnamed_81
Caption: to various clusters using well-established sets of marker genes (Fig. 3c and Supplementary Data **1**)  Supplementary Data 1

Genes (51): DYNLRB2, HSP90AA1, GSTP1, TEKT1, NME5, IK, CFAP53, CIMIP1, CIBAR2, IFT43, NUCB2, C22orf15, AK1, WDR54, CFAP144, TUBB4B, MNS1, TUBA1A, RUVBL2, LRWD1, DYNLL1, TMEM190, CAPSL, RSPH9, NUDC, RUVBL1, CKB, AGR3, PSIP1, UFC1, UBB, CALM2, MGMT, ROPN1L, SRI, CAPS, CFAP300, CFAP298, CFAP36, PRDX5, MORN5, CLXN, CFAP276, RSPH1, ATP5IF1, HOATZ, SMIM22, CIMAP3, DYNLT2B, WDR38, DPCD
Column: 41392_2023_1511_MOESM2_ESM.xlsx-E6b_Regulatory_unit_top_genes-Unnamed_82
Caption: to various clusters using well-established sets of marker genes (Fig. 3c and Supplementary Data **1**)  Supplementary Data 1

Genes (48): GRN, PFDN5, GLRX, MNDA, SPN, CTSC, CD52, FOLR3, JAML, FABP4, HLA-DRA, ALOX5AP, GNAI2, CARD16, SCD, NUPR1, GYPC, MARCO, SERPINA1, TMSB4X, C1QB, CASP1, MCEMP1, FCGR2A, GMFG, CFD, FCGR3A, STXBP2, TKT, ALDH2, CD81, HLA-DMA, LST1, CYBA, C1QA, AIF1, LTA4H, C1orf162, SVIL, ITGB2, ALOX5, MRC1, NCF2, TXNIP, FTL, GPD1, CD74, FFAR4
Column: 41392_2023_1511_MOESM2_ESM.xlsx-E6b_Regulatory_unit_top_genes-Unnamed_83
Caption: to various clusters using well-established sets of marker genes (Fig. 3c and Supplementary Data **1**)  Supplementary Data 1

Genes (49): PIK3R6, VWA5A, HDC, HPGDS, LTC4S, GCSAML, CATSPER1, PTGS1, SVOPL, SMYD3, FXYD5, LYL1, TESPA1, UTS2, SLC45A3, GFRA3, TAL1, CDK15, CPA3, LAT, INKA1, P2RX1, GATA1, IL33R, DLC1, KLRG1, KRT1, MAOB, TPSAB1, TPSD1, NTRK1, EXD3, MAML1, CNRIP1, GRAP2, GPR35, LIF, TPSG1, SAMSN1, MS4A2, TMEM233, IL17RB, KIT, CTNNBL1, SLC18A2, RHEX, GATA2, RAC2, ARHGEF6
Column: 41392_2023_1511_MOESM2_ESM.xlsx-E6b_Regulatory_unit_top_genes-Unnamed_84
Caption: to various clusters using well-established sets of marker genes (Fig. 3c and Supplementary Data **1**)  Supplementary Data 1

Genes (51): ATP6AP2, PSME2, RNH1, PSME1, MDH1, ATP5F1A, CCT4, HSPA9, EIF4A1, HLA-A, PKM, ACTR10, ATP5PB, BCAP31, PUF60, PSMC4, NOP58, HSP90AB1, LAPTM4A, NDUFS2, PRKAB2, ENO1, CD9, CDC123, ATXN10, ADH5, ATP5F1B, UQCRC1, SLC25A5, CCT5, LDHB, TUFM, CKMT1B, PGK1, SUCLA2, TRAP1, HSPA5, ANXA2, ITM2B, LGALS3BP, UQCRC2, EIF4A3, XRCC6, UPK1B, UBC, NDUFA9, KRT8, EPHX1, ILF2, KRT18, PRMT1
Column: 41392_2023_1511_MOESM2_ESM.xlsx-E6b_Regulatory_unit_top_genes-Unnamed_85
Caption: to various clusters using well-established sets of marker genes (Fig. 3c and Supplementary Data **1**)  Supplementary Data 1

Genes (47): KLHDC8A, MUC5B, RAB3B, HOXB2, TF, PHGR1, BPIFB2, SELENOM, CEACAM6, CGREF1, CDH12, GK, RABAC1, INSR, SLITRK6, CACNA2D1, TFF1, REG4, NKX3-1, FAM177B, BEX1, CD14, SUCNR1, FATE1, FGGY, PPP1R16B, RASD1, GOLM1, MYH7B, CMTM8, KSR1, GNG2, SCG5, DPYSL3, NXPE2, GRP, HOXB3, FCGBP, ANG, DEFB1, HLA-G, PAM, LFNG, TOX, TMEM92, KDELR3, ENTPD8
Column: 41392_2023_1511_MOESM2_ESM.xlsx-E6b_Regulatory_unit_top_genes-Unnamed_86
Caption: to various clusters using well-established sets of marker genes (Fig. 3c and Supplementary Data **1**)  Supplementary Data 1

Genes (48): ODF2L, FOXA3, CEACAM6, GPX8, SLC16A11, TGM2, KLK11, CLCA2, CYB5A, HEY1, MGST1, BMPR1B, MUC5AC, ADCY2, SLC4A4, ATP2C2, ALPL, CTSC, TSPAN8, CCND1, CHP2, FOXN3, CXCL1, NHERF2, WNK2, CREB3L1, C3, C16orf89, PTGFR, MET, C19orf33, CYP2J2, GALNT6, ATP12A, INSR, RHOV, TENT5C, STEAP4, NT5DC2, RIMS1, GMNN, NTHL1, CYP2F1, CXCL6, HES4, ST6GALNAC1, MYO1B, SLC35D4
Column: 41392_2023_1511_MOESM2_ESM.xlsx-E6b_Regulatory_unit_top_genes-Unnamed_87
Caption: to various clusters using well-established sets of marker genes (Fig. 3c and Supplementary Data **1**)  Supplementary Data 1

Genes (45): GRHL2, WTAP, HNRNPH1, RIN2, SAMD12, C19orf18, CTNNB1, EYA3, SAR1A, GIGYF1, CDC42SE1, BMPR1B, PTPRS, DNAJC3, MDM4, ATP1B1, TMED4, THAP5, SRSF6, DOCK5, R3HDM2, PPP3CA, ZDHHC2, CBX6, CTTN, ARSG, B3GNT7, CNOT9, CHP1, SKIL, LPIN3, INSR, STRN3, B4GALT1, PAQR7, PPP1CB, PER2, C1orf56, CDC42, TSPYL1, SET, TRA2A, CARMIL1, ANKRD40, TOR1AIP2
Column: 41392_2023_1511_MOESM2_ESM.xlsx-E6b_Regulatory_unit_top_genes-Unnamed_88
Caption: to various clusters using well-established sets of marker genes (Fig. 3c and Supplementary Data **1**)  Supplementary Data 1

Genes (50): NOSTRIN, JAM2, IGFBP4, GIMAP1, MEOX1, CLDN5, RBP7, IFITM3, HSPG2, LMCD1, IFITM2, GIMAP7, IFITM1, NRN1, CFI, CRIP2, PRCP, SNCG, TFPI, ID3, ADGRL4, ITM2A, EMCN, AQP1, CD34, ESAM, VWF, COL15A1, CLEC14A, GIMAP4, GNG11, FKBP1A, ADM5, LPAR6, GIMAP5, CD320, PLVAP, SPARCL1, DIPK2B, IGFBP7, RAMP3, ECSCR, ENG, CAVIN1, ACKR1, CAV1, RAMP2, GPR146, TSPAN7, NPDC1
Column: 41392_2023_1511_MOESM2_ESM.xlsx-E6b_Regulatory_unit_top_genes-Unnamed_89
Caption: to various clusters using well-established sets of marker genes (Fig. 3c and Supplementary Data **1**)  Supplementary Data 1

Genes (50): CALD1, PMP22, LTBP4, ABI3BP, TCF21, PODN, MFAP4, LTBP2, MXRA8, A2M, DCN, GFRA1, OSR2, OLFML3, PLAC9, PDGFRB, COL6A3, SCARA5, CFH, FBLN1, FBLN2, GPX3, ADH1B, DPT, CTSK, BGN, COL6A1, COL1A2, C1QTNF7, MGP, COL18A1, PLPP3, C1S, DKK3, TIMP3, GLT8D2, COL6A2, MMP2, GDF10, C1R, AEBP1, RERGL, PRELP, GPC3, COL8A1, PCOLCE, LBH, FGF7, PTGDS, LUM
Column: 41392_2023_1511_MOESM2_ESM.xlsx-E6b_Regulatory_unit_top_genes-Unnamed_90
Caption: to various clusters using well-established sets of marker genes (Fig. 3c and Supplementary Data **1**)  Supplementary Data 1

Genes (47): SCN3A, TMEM178B, SCGN, KCNJ6, IGFBP5, NR0B1, MAOB, CYB5R1, INSM1, KCND3, NICOL1, FOXA2, PCSK1N, NRXN1, LY6H, ESPN, DNAJC12, CDKN2C, HEPACAM2, ASCL1, RHBDL1, TMEM176A, HOXB5, SCG5, OTULINL, SERGEF, CPE, SCG2, UCHL1, SPOCK1, GRP, SYT1, IGSF8, PEG10, BEX1, CHGB, PROX1, SCG3, HOXB2, CRMP1, PHGR1, SEC11C, NEB, SUCNR1, ESPL1, TCERG1L, BEX3
Column: 41392_2023_1511_MOESM2_ESM.xlsx-E6b_Regulatory_unit_top_genes-Unnamed_91
Caption: to various clusters using well-established sets of marker genes (Fig. 3c and Supplementary Data **1**)  Supplementary Data 1

Paper: PMC10256976 (part 2 of 42)
